Paper: PMC12814967
Source: Rummagene, which extracts columns of genes from supplementary tables. Genes are given as human symbols even where the study used another organism, and not in the table's order.

Column: niaf065.nxml-Table_2-Hypothesis
Genes (6): H1-2, H1-6, H1-4, H1-5, H1-1, H1-3
